Source: Rummagene, which extracts columns of genes from supplementary tables. Genes are given as human symbols even where the study used another organism, and not in the table's order.

Genes (8): TSHR, TG, CTLA4, FCRL3, STAT4, CD40, CYP27B1, PTPN22
Column: Table_2.xlsx-Sheet1-Supplemental_Table_2_Primer_sequences_5_-3_used_for_PCR; Table_1.xlsx-Sheet1-Supplementary_Table_1_Primer_sequences_5_-3_used_for_PCR
Caption: Click here for additional data file

Paper: PMC8261246
